Gene lists read by software from the paper's tables and supplementary files (Rummagene). Names were converted to human gene symbols, whatever the organism studied; row order is not kept.

Genes (13): LRP8, NEFL, BLNK, PDGFD, DUSP2, EGFL6, PPFIBP2, HES1, THBS4, VWF, CPA3, SULT1C2, BATF
Column: CAM4-9-7729-s002.docx-0-Table_S1_Details_of_the_prognosis_signature
Caption: 0.023 and finally, we established an immune signature based on 13‐mRNA (Figure 1, Table **S1**)  Table S1‐S6  Click here for additional data file

Paper: PMC7571842
